Paper: PMC10631086 (part 1 of 2)
Gene lists read by software from the paper's tables and supplementary files (Rummagene). Names were converted to human gene symbols, whatever the organism studied; row order is not kept.

Column: 12967_2023_4674_MOESM1_ESM.xlsx-Table_S2-Unnamed_5
Caption: purchased from Sangon Biotech (Shanghai, China), and the sequences are provided in Additional file **1**  Additional file 1: Table S1. Primers sequences for validation of hub genes. Table S2. Differentially expressed mRNAs in non-smokers and smokers. Table S3. Differentially expressed circRNAs in non-smokers and smokers. Table S4. Differentially expressed lncRNAs in non-smokers and smokers. Table S5. Differentially expressed miRNAs in non-smokers and smokers. Table S6. Differentially expressed mRNAs in smokers and COPD patients. Table S7. Differentially expressed circRNAs in smokers and COPD patients. Table S8. Differentially expressed lncRNAs in smokers and COPD patients. Table S9. Differentially expressed miRNAs in smokers and COPD patients. Table S10. GSEA enrichment analysis of gene expression data in smokers and COPD patients
Genes (1543): AARSD1, ABCA13, ABCA7, ABCB7, ABCC3, ABCC5, ABCC6, ABCF2, ABHD17B, ABL1, ABTB1, ACACA, ACACB, ACADVL, ACAP3, ACCS, ACIN1, ACOT9, ACP5, ACSL1, ACTG1, ACTL6A, ACTR1A, ACTR6, ACTR8, ACVR1B, ADAM15, ADAM28, ADAMDEC1, ADAMTS9, ADCY3, ADGB, ADGRA2, ADGRV1, ADH1C, ADIPOR1, ADRA1A, AFTPH, AGAP3, AGBL5, AGER, AGPAT1, AK3, AKAP12, AKAP13, AKAP9, AKR1C3, AKTIP, ALDH3A2, ALDH6A1, ALG9, ALOX15B, AMIGO2, AMOTL1, AMPD2, ANAPC11, ANGPT1, ANGPT4, ANGPTL1, ANK2, ANKMY2, ANKRD11, ANKRD13A, ANKRD22, ANKRD66, ANKS1A, ANO10, ANXA6, AOC3, AP4M1, AP5Z1, APBB2, APH1A, APOBEC3A, APOBEC4, APPL2, APTX, AREL1, ARFGEF3, ARFIP1, ARHGAP1, ARHGAP21, ARHGAP24, ARHGAP28, ARHGAP5, ARHGAP9, ARHGEF10L, ARHGEF25, ARHGEF28, ARHGEF38, ARHGEF40, ARHGEF9, ARID4A, ARID5B, ARIH2, ARL16, ARMC3, ARPC2, ARRB1, ARRDC2, ARRDC3, ARSG, ASAP2, ASTE1, ATAT1, ATG2A, ATG4D, ATM, ATP11A, ATP13A1, ATP13A2, ATP13A3, ATP5MK, ATP5PB, ATP5PF, ATP6V1D, ATP6V1E2, ATRX, ATXN3, BAIAP2L1, BANF1, BAP1, BAX, BAZ1A, BCKDHA, BCL6, BCLAF1, BCOR, BCR, BHLHE41, BIVM-ERCC5, BLID, BMP4, BNIP1, BRD9, BRICD5, BRMS1L, BTBD10, BTBD8, BTBD9, BTNL8, BTNL9, C11orf16, C12orf76, C14orf132, C16orf54, C1QTNF3, C1S, C1orf87, C21orf58, CA2, CA3, CAB39L, CACNA2D2, CACYBP, CAD, CADM1, CADPS2, CALCRL, CALM1, CALML4, CAMK1, CAMK1D, CAP1, CAPG, CAPN1, CAPS, CAPSL, CARD8, CARM1, CASC3, CASP10, CASP6, CAV1, CAVIN2, CAVIN3, CBFB, CBR4, CBX4, CCAR2, CCDC122, CCDC126, CCDC146, CCDC157, CCDC159, CCDC170, CCDC174, CCDC30, CCDC39, CCDC43, CCDC57, CCDC66, CCDC88A, CCDC90B, CCDC91, CCL20, CCM2, CCM2L, CCN2, CCNC, CCND1, CCNK, CCNT1, CCNYL1, CCSER2, CCT8, CCZ1B, CD163, CD300LG, CD33, CD37, CD40, CD47, CD84, CD9, CD96, CD99L2, CDC123, CDC25B, CDC34, CDC73, CDCP1, CDH2, CDHR4, CDK16, CDK18, CDKL2, CEBPG, CELA2B, CENPC, CENPO, CEP104, CEP120, CEP20, CEP44, CEP70, CEP97, CERK, CERS4, CERT1, CFAP206, CFAP276, CFAP300, CFAP43, CFAP44, CFAP45, CFAP47, CFAP52, CFAP61, CFAP69, CFAP96, CFL1, CGGBP1, CHCHD4, CHCHD5, CHD7, CHI3L2, CHID1, CHMP3, CHRM4, CHTF18, CIAO1, CIZ1, CKB, CLASP2, CLDN7, CLDN8, CLDND1, CLEC12A, CLK1, CLN3, CLN5, CLPTM1, CLU, CLXN, CMIP, CMPK1, CMTM8, CNBD2, CNFN, CNGA4, CNN1, CNN2, CNOT10, CNOT12, CNTFR, CNTN4, COL3A1, COL4A3, COL5A1, COMMD6, COPA, COPS5, COPS7A, COPS7B, COQ10A, CORIN, CORO6, COX10, COX4I1, COX7A2L, CPAMD8, CPNE5, CRACD, CREB3L1, CREBZF, CRIP2, CROT, CRY2, CRYAB, CRYBG1, CS, CSF2RA, CSF3R, CSNK1A1, CSNK2A1, CSNK2A2, CSNK2B, CSTF3, CTCF, CTSE, CTU2, CUTA, CXCL11, CXCL14, CXCL17, CYBA, CYLD, CYP2J2, CYP2R1, CYP4B1, CYP4F12, CYRIB, CYTH2, CYTH4, DAAM1, DAB2IP, DAGLB, DAP3, DAPP1, DBF4, DCAF11, DCLK1, DCN, DDB2, DDR2, DDTL, DDX39B, DDX3X, DDX3Y, DEK, DELE1, DENND1C, DENND2D, DENND4C, DEPDC5, DES, DESI1, DGKH, DGUOK, DHRS1, DHRS11, DHX29, DHX32, DIABLO, DLG1, DLG4, DMD, DMXL2, DNAAF6, DNAH12, DNAH5, DNAH9, DNAI3, DNAI4, DNAJB12, DNAJB4, DNAJC16, DNAJC19, DNAJC7, DNASE1L3, DNM2, DNM3, DOCK4, DOCK6, DOLPP1, DOP1B, DPY19L4, DRC1, DRC9, DRG2, DSTYK, DTL, DTNB, DUOX1, DUSP19, DUSP22, DUSP6, DVL3, DYNC1H1, DYNC1LI2, DYNC2H1, DYNLL1, DYNLT2B, DYRK4, DYSF, DZIP3, ECHDC1, ECM1, EDA2R, EEF1AKMT2, EEF1D, EFCAB10, EFCAB14, EFHC1, EFHC2, EFL1, EGFL7, EGFLAM, EGLN3, EHD1, EHMT1, EIF1AY, EIF3C, EIF3I, EIF4E, EIF4E3, EIF5, ELAC1, ELAC2, ELF1, ELK4, ELMO2, ELOB, ELOVL5, ELP5, EML1, EML2, ENKUR, ENO3, ENTPD6, EOGT, EP400, EPB41L4A, EPCAM, EPHA3, EPHB1, EPS8L2, ERAP2, ERBB3, ERCC2, ERF, ERGIC3, ERLIN1, ERMARD, ERRFI1, ESRRG, ETS1, ETV1, ETV6, EVA1C, EVI5, EVL, EXOC7, FAABTP, FAAP100, FADS1, FAM107B, FAM111A, FAM114A2, FAM120B, FAM133B, FAM149A, FAM156B, FAM20B, FAM219B, FAM76B, FAM81B, FAM86B1, FAM91A1, FANCI, FANCL, FAS, FASTKD1, FAU, FBLIM1, FBLN2, FBXL8, FBXO16, FBXO33, FBXO4, FCF1, FCHO2, FDPS, FER, FERMT3, FES, FEZ2, FGD3, FGF14, FGFR3, FHIP2B, FHL1, FIBP, FIGN, FIP1L1, FKBP1A, FLOT1, FMNL1, FMR1, FNDC3A, FOLH1, FOLR2, FOXF2, FOXP2, FOXRED1, FST, FUBP1, FXYD1, FXYD3, FXYD6, FZD3, FZR1, GAB2, GABPB2, GABRB2, GALNT2, GAPT, GATA3, GATD3, GATM, GBE1, GBGT1, GCDH, GCH1, GCNT2, GEMIN2, GET4, GGA3, GGT7, GIGYF2, GKN2, GLA, GLB1, GLO1, GLT8D2, GLYCTK, GLYR1, GMPR2, GNAL, GNB1, GNG5, GNPDA1, GOLGA1, GORASP2, GOSR1, GPA33, GPD1, GPHRB, GPM6A, GPR146, GPR15, GPR162, GPX3, GRAMD2A, GRAMD2B, GRAMD4, GRHL2, GSTCD, GTF2A2, GUSB, H3-3A, HACL2, HADHA, HAUS3, HAUS4, HCFC1, HCFC1R1, HDAC5, HDAC9, HEATR3, HEATR5B, HECTD4, HELB, HERPUD1, HEXA, HHEX, HINFP, HIVEP3, HLA-A, HLA-DQA1, HLF, HNRNPA1, HNRNPF, HNRNPH2, HNRNPH3, HNRNPK, HOATZ, HP1BP3, HPSE2, HS3ST3A1, HSBP1L1, HSDL1, HSDL2, HSFX2, HSPA1A, HSPBAP1, HSPD1, HYCC1, HYDIN, ICAM2, ICE2, IDH3B, IDO1, IFI27L1, IFI6, IFNLR1, IFT25, IFT56, IFT74, IFTAP, IGFBP3, IGSF10, IHO1, IKBIP, IKBKE, IL1R2, IL2RG, IL5RA, IL6ST, IMMT, IMPA2, IMPDH2, INHBA, INHBB, INO80E, INPP4B, INPP5D, INPPL1, INSR, IPO8, IQCH, IQCJ-SCHIP1, IRF8, IRX2, ISG20, ISG20L2, ITFG1, ITGAE, ITGB3BP, ITSN1, JAKMIP2, JUP, KAT5, KATNB1, KATNBL1, KCNE3, KCNK15, KCTD7, KDM2A, KDM5B, KDM5D, KHK, KHNYN, KIAA0753, KIAA1191, KIAA1586, KIF1B, KIF21A, KIR2DL3, KIZ, KLC1, KLHDC1, KLHL4, KLK10, KLRG1, KMT2A, KMT2E, KPNA6, KRT23, KSR1, L3HYPDH, L3MBTL2, LAD1, LAMA4, LARP4, LARP7, LAYN, LCMT1, LCOR, LDAH, LDLRAD4, LDLRAP1, LEPR, LETMD1, LGMN, LGR5, LIMS4, LIN7B, LLPH, LMNTD1, LMO7, LOC102723996, LOC102724594, LPCAT3, LRIF1, LRPPRC, LRRC34, LRRC37B, LRRC46, LRRN1, LSM14A, LSM4, LSM6, LTA4H, LTB4R, LTK, LTO1, LY96, LYRM1, LYZ, LZTR1, MAB21L4, MAFG, MAGT1, MAN1C1, MANBAL, MAP1LC3A, MAP2K3, MAP3K19, MAPK6, MARCHF10, MARCO, MARK3, MASP1, MATN2, MBD1, MBD5, MBIP, MBLAC2, MBNL1, MCRIP2, MCUR1, MDGA1, MDH1B, MED14, MED17, MED23, MEIS2, MERTK, METAP1, METTL2A, METTL3, METTL8, MEX3C, MFAP2, MFSD11, MGAT3, MIA2, MIB1, MICAL2, MICALL2, MIF, MIGA1, MIOS, MIS12, MISP, MITF, MKKS, MLLT11, MLPH, MLXIP, MMAB, MMP9, MNS1, MOAP1, MOB4, MON2, MOSPD1, MPDU1, MPND, MPPED2, MPST, MPZL2, MPZL3, MR1, MROH9, MRPL18, MRPL27, MRPL3, MRPL34, MRPL43, MRPL48, MRPL49, MRS2, MS4A7, MS4A8, MSANTD4, MSR1, MSRB2, MTF2, MTFMT, MTFP1, MTHFD1, MTHFSD, MTIF3, MTMR10, MVB12A, MX1, MYBBP1A, MYEF2, MYG1, MYH11, MYLK, MYO1B, MYO1F, MYO1G, MYO9B, MYRIP, NAA38, NAA40, NAA60, NACA, NADSYN1, NAP1L4, NAPA, NAPB, NARF, NAT1, NAV2, NCAM1, NCAM2, NCBP2, NCKIPSD, NCOR2, NDEL1, NDST1, NDST2, NDUFB2, NDUFV2, NDUFV3, NEDD4L, NEK10, NEK5, NEMF, NFIA, NFIX, NFKB2, NGFR, NGRN, NHERF1, NHP2, NHSL1, NICN1, NIPA1, NIPA2, NIPAL3, NKD1, NKG7, NKRF, NLGN2, NLRP1, NLRX1, NMB, NME4, NMRK1, NMT2, NOC2L, NOTCH1, NPC1, NPRL2, NR3C1, NR4A3, NRP2, NSMAF, NSUN6, NSUN7, NTM, NTRK3, NUDT21, NUDT4, NUDT7, NUP153, NUP188, NUP210, NUP88, NUP93, NVL, OAS2, OAZ1, OCLN, OFD1, OGDH, OGFR, OGT, OR52N5, OR6K3, OR6N1, ORAI2, ORC4, OS9, OSBPL10, OSBPL1A, OSCAR, OVCH2, P2RX1, P4HB, PACS2, PAIP1, PAIP2, PAQR5, PARP14, PARP15, PBRM1, PBX3, PCCA, PCCB, PCDH10, PCDH11X, PCDHGC3, PCGF3, PCIF1, PCNT, PCOLCE2, PCP4L1, PDCD2, PDCD4, PDCD5, PDE7B, PDE9A, PDK1, PDLIM7, PDXK, PDZRN3, PEAK3, PENK, PFKFB3, PGD, PGK1, PGPEP1, PGRMC2, PHACTR2, PHC1, PHF10, PHF6, PIAS3, PIBF1, PICALM, PIEZO1, PIGC, PIGN, PIGO, PIGP, PIGW, PIH1D2, PIK3C2B, PIK3R3, PIKFYVE, PIP4K2C, PIP5K1C, PKD1L1, PKDCC, PLA2G2D, PLAC8, PLCD1, PLCE1, PLEKHG2, PLEKHH2, PLOD1, PLPPR1, PLS1, PLTP, PLXDC1, PLXNC1, PMPCB, POF1B, POGLUT2, POGLUT3, POLB, POLD2, POLR1C, POLR1D, POLR2B, POLR2K, POLR3A, POMK, POU2AF1, PPARG, PPID, PPIF, PPIL2, PPOX, PPP1R10, PPP1R14B, PPP1R18, PPP1R3E, PPP1R9A, PPP2R2A, PPP3R1, PPP4C, PPP4R4, PPRC1, PPT2, PRDM1, PRDM16, PRDM2, PREP, PREX2, PRICKLE3, PRKAA1, PRKAR1A, PRKRA, PRKRIP1, PRLR, PRMT5, PROM1, PROSER3, PRPF40B, PRR15, PRR29, PRRG1, PRRG2, PRRG3, PRRT3, PRSS12, PRUNE1, PRXL2A, PSIP1, PSMD1, PSMD11, PSMD7, PSMD9, PSPC1, PSRC1, PTCHD4, PTEN, PTGER3, PTGFRN, PTGS2, PTPN2, PTPN21, PTPRK, PTPRM, QDPR, QTMAN, RAB11FIP4, RAB29, RAB36, RAB3GAP1, RAB40AL, RAB40C, RABEP1, RABGEF1, RABGGTA, RABGGTB, RABL2A, RABL2B, RABL3, RAC2, RACK1, RALGDS, RALGPS2, RALY, RANBP10, RAP1B, RAP1GDS1, RAP2A, RARG, RASAL2, RASGRP1, RASSF1, RASSF4, RASSF6, RBCK1, RBM27, RBM39, RBM43, RBMS1, RBP2, RC3H2, RCE1, RCN2, RCOR3, RDH11, RDH13, RDH14, REC8, RECQL5, REEP1, RELA, RERE, RESF1, REV1, RFWD3, RGL3, RGN, RGPD2, RHBDD1, RHOBTB2, RHOH, RHOT1, RHPN1, RIOK3, RIPOR2, RITA1, RMC1, RMDN2, RMND1, RMP64, RNASEK, RNF170, RNF19B, RNF213, RNF217, RNF32, ROBO3, ROR1, RP1, RPAP2, RPGR, RPL27A, RPL34, RPL35A, RPL8, RPP14, RPS10, RPS27A, RPS27L, RPS28, RPS4Y1, RSF1, RSPH4A, RSPO3, RSPRY1, RSRC2, RTCB, RTL5, RTTN, RUNX1T1, RUSC1, RUVBL1, RXRA, S100A4, SCAF11, SCAI, SCMH1, SCN1A, SCNN1A, SCP2, SCPEP1, SDAD1, SDHC, SEC16A, SEC24A, SEC63, SELENBP1, SELENOO, SELENOW, SELL, SEMA4F, SENP1, SEPTIN1, SEPTIN2, SEPTIN5, SERBP1, SERINC2, SERPINF1, SERPINH1, SERTAD1, SETD4, SFT2D1, SGF29, SGIP1, SGK1, SGSH, SH2D3A, SH3TC1, SHKBP1, SHLD2, SIAE, SIDT2, SIRPG, SIVA1, SIX5, SLC11A1, SLC11A2, SLC12A4, SLC16A7, SLC22A31, SLC24A1, SLC25A22, SLC25A23, SLC25A26, SLC25A29, SLC27A1, SLC27A3, SLC2A3, SLC38A12, SLC38A2, SLC38A9, SLC39A13, SLC39A8, SLC43A3, SLC4A7, SLC50A1, SLC68A1, SLC6A6, SLC75A1, SLC9A9, SMAD2, SMARCB1, SMCHD1, SMG1, SMG6, SMG9, SMIM14, SMN1, SMOC2, SMPD1, SMPDL3B, SMTN, SMURF1, SNCAIP, SND1, SNRPG, SNTN, SNX16, SNX21, SNX22, SNX3, SNX30, SNX5, SOCS4, SOCS7, SOSTDC1, SOX13, SOX5, SOX6, SP1, SPAG17, SPATA13, SPATA20, SPATS2, SPATS2L, SPEF2, SPESP1, SPG21, SPHK2, SPI1, SPIDR, SPIN1, SPIN3, SPMIP6, SPNS1, SPNS2, SPOCK2, SPON2, SPRY2, SREK1, SRPK1, SRPRA, SSR4, SSRP1, ST7L, STAG2, STAMBPL1, STARD13, STARD3NL, STAT5A, STAT6, STAU1, STK11, STK25, STK36, STK38, STOML3, STPG1, STRIP1, STXBP2, SULF1, SULT1C4, SUMF1, SUMF2, SUN1, SUPT16H, SUPT20H, SWAP70, SWT1, SYNE1, SYNGR2, SYNPO, TAB3, TAF11, TAF1C, TAF1D, TAF6, TANGO2, TAPT1, TAS2R30, TAX1BP1, TBC1D10B, TBC1D13, TBC1D22A, TBC1D2B, TBC1D5, TBCK, TBP, TBX4, TCF7, TCP1, TECPR2, TENT4A, TENT4B, TEP1, TESPA1, TEX264, TFDP1, TFEC, TFPI, TGFB1I1, TGFB2, TGS1, THAP5, THEM4, THNSL2, TIMM8B, TK1, TKFC, TLCD5, TLE2, TLE5, TLN2, TM9SF2, TM9SF4, TMC6, TMED5, TMED7-TICAM2, TMEM123, TMEM131, TMEM131L, TMEM150A, TMEM167B, TMEM176A, TMEM176B, TMEM178A, TMEM181, TMEM182, TMEM212, TMEM216, TMEM219, TMEM220, TMEM243, TMEM254, TMEM39A, TMEM50B, TMEM63A, TMEM68, TMEM70, TMEM74B, TMEM94, TMSB15B, TMSB4Y, TMX3, TNFRSF10B, TNFRSF1B, TNFSF13B, TNIP3, TNNT2, TNRC18, TNS3, TOB1, TOR1AIP1, TP53I13, TP53RK, TPK1, TPM4, TPPP, TRAP1, TRAPPC13, TRAPPC2L, TRAPPC6A, TREML2, TRIM28, TRIM34, TRIM59, TRIM8, TRIOBP, TRIP10, TRIQK, TRMO, TRPC4AP, TRPC6, TRPV4, TSC1, TSG101, TSLIG1, TSLIG2, TSLIG3A, TSLIG3C, TSPAN14, TSPAN15, TSPAN19, TSPAN6, TSTD1, TTC17, TTC21A, TTC34, TTC5, TUBA4A, TUBA4B, TUBB3, TUBD1, TUT4, TWF2, TXNDC17, TYROBP, U2AF2, U2SURP, UACA, UBA7, UBAP2, UBE2W, UBE2Z, UBP1, UBTD2, UBXN6, UCHL5, UCK2, UFM1, UGCG, UNC93B1, UPF3A, UROD, USE1, USF3, USP1, USP46, USP9Y, UTY, VAC14, VAMP2, VARS1, VARS2, VCAN, VCP, VPS25, VPS28, VPS35L, VSIG10, VTI1B, WASHC4, WDR17, WDR35, WDR5, WDR54, WDR6, WDR90, WDTC1, WFDC6, WHRN, WIPF1, WIPI2, WWC2, WWP1, XAF1, XBP1, XKR8, XRCC1, YIF1B, YIPF1, YIPF3, YIPF6, YTHDC2, YTHDF1, YWHAZ, YY1AP1, ZBED11, ZBTB20, ZBTB38, ZC3H11A, ZC3H11B, ZC3H12B, ZC3H15, ZC3HAV1, ZCCHC2, ZDHHC20, ZFAND4, ZFAT, ZFPL1, ZFR, ZFY, ZFYVE27, ZFYVE9, ZHX1, ZKSCAN1, ZKSCAN5, ZKSCAN8, ZMAT2, ZMYM1, ZMYND8, ZNF121, ZNF160, ZNF180, ZNF195, ZNF200, ZNF225, ZNF227, ZNF26, ZNF274, ZNF275, ZNF277, ZNF280D, ZNF35, ZNF350, ZNF385D, ZNF410, ZNF44, ZNF443, ZNF451, ZNF470, ZNF483, ZNF528, ZNF529, ZNF551, ZNF561, ZNF562, ZNF574, ZNF576, ZNF577, ZNF585A, ZNF587, ZNF639, ZNF692, ZNF700, ZNF727, ZNF76, ZNF780B, ZNF85, ZNF90, ZNG1E, ZRANB2, ZSCAN23, ZW10

Column: 12967_2023_4674_MOESM1_ESM.xlsx-Table_S2-Unnamed_8
Genes (1544): AARSD1, ABCA13, ABCA7, ABCB7, ABCC3, ABCC5, ABCC6, ABCF2, ABHD17B, ABL1, ABTB1, ACACA, ACACB, ACADVL, ACAP3, ACCS, ACIN1, ACOT9, ACP5, ACSL1, ACTG1, ACTL6A, ACTR1A, ACTR6, ACTR8, ACVR1B, ADAM15, ADAM28, ADAMDEC1, ADAMTS9, ADCY3, ADGB, ADGRA2, ADGRV1, ADH1C, ADIPOR1, ADRA1A, AFTPH, AGAP3, AGBL5, AGER, AGPAT1, AK3, AKAP12, AKAP13, AKAP9, AKR1C3, AKTIP, ALDH3A2, ALDH6A1, ALG9, ALOX15B, AMIGO2, AMOTL1, AMPD2, ANAPC11, ANGPT1, ANGPT4, ANGPTL1, ANK2, ANKMY2, ANKRD11, ANKRD13A, ANKRD22, ANKRD66, ANKS1A, ANO10, ANXA6, AOC3, AP4M1, AP5Z1, APBB2, APH1A, APOBEC3A, APOBEC4, APPL2, APTX, AREL1, ARFGEF3, ARFIP1, ARHGAP1, ARHGAP21, ARHGAP24, ARHGAP28, ARHGAP5, ARHGAP9, ARHGEF10L, ARHGEF25, ARHGEF28, ARHGEF38, ARHGEF40, ARHGEF9, ARID4A, ARID5B, ARIH2, ARL16, ARMC3, ARPC2, ARRB1, ARRDC2, ARRDC3, ARSG, ASAP2, ASTE1, ATAT1, ATG2A, ATG4D, ATM, ATP11A, ATP13A1, ATP13A2, ATP13A3, ATP5MK, ATP5PB, ATP5PF, ATP6V1D, ATP6V1E2, ATRX, ATXN3, BAIAP2L1, BANF1, BAP1, BAX, BAZ1A, BCKDHA, BCL6, BCLAF1, BCOR, BCR, BHLHE41, BIVM-ERCC5, BLID, BMP4, BNIP1, BRD9, BRICD5, BRMS1L, BTBD10, BTBD8, BTBD9, BTNL8, BTNL9, C11orf16, C12orf76, C14orf132, C16orf54, C1QTNF3, C1S, C1orf87, C21orf58, CA2, CA3, CAB39L, CACNA2D2, CACYBP, CAD, CADM1, CADPS2, CALCRL, CALM1, CALML4, CAMK1, CAMK1D, CAP1, CAPG, CAPN1, CAPS, CAPSL, CARD8, CARM1, CASC3, CASP10, CASP6, CAV1, CAVIN2, CAVIN3, CBFB, CBR4, CBX4, CCAR2, CCDC122, CCDC126, CCDC146, CCDC157, CCDC159, CCDC170, CCDC174, CCDC30, CCDC39, CCDC43, CCDC57, CCDC66, CCDC88A, CCDC90B, CCDC91, CCL20, CCM2, CCM2L, CCN2, CCNC, CCND1, CCNK, CCNT1, CCNYL1, CCSER2, CCT8, CCZ1B, CD163, CD300LG, CD33, CD37, CD40, CD47, CD84, CD9, CD96, CD99L2, CDC123, CDC25B, CDC34, CDC73, CDCP1, CDH2, CDHR4, CDK16, CDK18, CDKL2, CEBPG, CELA2B, CENPC, CENPO, CEP104, CEP120, CEP20, CEP44, CEP70, CEP97, CERK, CERS4, CERT1, CFAP206, CFAP276, CFAP300, CFAP43, CFAP44, CFAP45, CFAP47, CFAP52, CFAP61, CFAP69, CFAP96, CFL1, CGGBP1, CHCHD4, CHCHD5, CHD7, CHI3L2, CHID1, CHMP3, CHRM4, CHTF18, CIAO1, CIZ1, CKB, CLASP2, CLDN7, CLDN8, CLDND1, CLEC12A, CLK1, CLN3, CLN5, CLPTM1, CLU, CLXN, CMIP, CMPK1, CMTM8, CNBD2, CNFN, CNGA4, CNN1, CNN2, CNOT10, CNOT12, CNTFR, CNTN4, COL3A1, COL4A3, COL5A1, COMMD6, COPA, COPS5, COPS7A, COPS7B, COQ10A, CORIN, CORO6, COX10, COX4I1, COX7A2L, CPAMD8, CPNE5, CRACD, CREB3L1, CREBZF, CRIP2, CROT, CRY2, CRYAB, CRYBG1, CS, CSF2RA, CSF3R, CSNK1A1, CSNK2A1, CSNK2A2, CSNK2B, CSTF3, CTCF, CTSE, CTU2, CUTA, CXCL11, CXCL14, CXCL17, CYBA, CYLD, CYP2J2, CYP2R1, CYP4B1, CYP4F12, CYRIB, CYTH2, CYTH4, DAAM1, DAB2IP, DAGLB, DAP3, DAPP1, DBF4, DCAF11, DCLK1, DCN, DDB2, DDR2, DDTL, DDX39B, DDX3X, DDX3Y, DEK, DELE1, DENND1C, DENND2D, DENND4C, DEPDC5, DES, DESI1, DGKH, DGUOK, DHRS1, DHRS11, DHX29, DHX32, DIABLO, DLG1, DLG4, DMD, DMXL2, DNAAF6, DNAH12, DNAH5, DNAH9, DNAI3, DNAI4, DNAJB12, DNAJB4, DNAJC16, DNAJC19, DNAJC7, DNASE1L3, DNM2, DNM3, DOCK4, DOCK6, DOLPP1, DOP1B, DPY19L4, DRC1, DRC9, DRG2, DSTYK, DTL, DTNB, DUOX1, DUSP19, DUSP22, DUSP6, DVL3, DYNC1H1, DYNC1LI2, DYNC2H1, DYNLL1, DYNLT2B, DYRK4, DYSF, DZIP3, ECHDC1, ECM1, EDA2R, EEF1AKMT2, EEF1D, EFCAB10, EFCAB14, EFHC1, EFHC2, EFL1, EGFL7, EGFLAM, EGLN3, EHD1, EHMT1, EIF1AY, EIF3C, EIF3I, EIF4E, EIF4E3, EIF5, ELAC1, ELAC2, ELF1, ELK4, ELMO2, ELOB, ELOVL5, ELP5, EML1, EML2, ENKUR, ENO3, ENTPD6, EOGT, EP400, EPB41L4A, EPCAM, EPHA3, EPHB1, EPS8L2, ERAP2, ERBB3, ERCC2, ERF, ERGIC3, ERLIN1, ERMARD, ERRFI1, ESRRG, ETS1, ETV1, ETV6, EVA1C, EVI5, EVL, EXOC7, FAABTP, FAAP100, FADS1, FAM107B, FAM111A, FAM114A2, FAM120B, FAM133B, FAM149A, FAM156B, FAM20B, FAM219B, FAM76B, FAM81B, FAM86B1, FAM91A1, FANCI, FANCL, FAS, FASTKD1, FAU, FBLIM1, FBLN2, FBXL8, FBXO16, FBXO33, FBXO4, FCF1, FCHO2, FDPS, FER, FERMT3, FES, FEZ2, FGD3, FGF14, FGFR3, FHIP2B, FHL1, FIBP, FIGN, FIP1L1, FKBP1A, FLOT1, FMNL1, FMR1, FNDC3A, FOLH1, FOLR2, FOXF2, FOXP2, FOXRED1, FST, FUBP1, FXYD1, FXYD3, FXYD6, FZD3, FZR1, GAB2, GABPB2, GABRB2, GALNT2, GAPT, GATA3, GATD3, GATM, GBE1, GBGT1, GCDH, GCH1, GCNT2, GEMIN2, GET4, GGA3, GGT7, GIGYF2, GKN2, GLA, GLB1, GLO1, GLT8D2, GLYCTK, GLYR1, GMPR2, GNAL, GNB1, GNG5, GNPDA1, GOLGA1, GORASP2, GOSR1, GPA33, GPD1, GPHRB, GPM6A, GPR146, GPR15, GPR162, GPX3, GRAMD2A, GRAMD2B, GRAMD4, GRHL2, GSTCD, GTF2A2, GUSB, H3-3A, HACL2, HADHA, HAUS3, HAUS4, HCFC1, HCFC1R1, HDAC5, HDAC9, HEATR3, HEATR5B, HECTD4, HELB, HERPUD1, HEXA, HHEX, HINFP, HIVEP3, HLA-A, HLA-DQA1, HLF, HNRNPA1, HNRNPF, HNRNPH2, HNRNPH3, HNRNPK, HOATZ, HP1BP3, HPSE2, HS3ST3A1, HSBP1L1, HSDL1, HSDL2, HSFX2, HSPA1A, HSPBAP1, HSPD1, HYCC1, HYDIN, ICAM2, ICE2, IDH3B, IDO1, IFI27L1, IFI6, IFNLR1, IFT25, IFT56, IFT74, IFTAP, IGFBP3, IGSF10, IHO1, IKBIP, IKBKE, IL1R2, IL2RG, IL5RA, IL6ST, IMMT, IMPA2, IMPDH2, INHBA, INHBB, INO80E, INPP4B, INPP5D, INPPL1, INSR, IPO8, IQCH, IQCJ-SCHIP1, IRF8, IRX2, ISG20, ISG20L2, ITFG1, ITGAE, ITGB3BP, ITSN1, JAKMIP2, JUP, KAT5, KATNB1, KATNBL1, KCNE3, KCNK15, KCTD7, KDM2A, KDM5B, KDM5D, KHK, KHNYN, KIAA0753, KIAA1191, KIAA1586, KIF1B, KIF21A, KIR2DL3, KIZ, KLC1, KLHDC1, KLHL4, KLK10, KLRG1, KMT2A, KMT2E, KPNA6, KRT23, KSR1, L3HYPDH, L3MBTL2, LAD1, LAMA4, LARP4, LARP7, LAYN, LCMT1, LCOR, LDAH, LDLRAD4, LDLRAP1, LEPR, LETMD1, LGMN, LGR5, LIMS4, LIN7B, LLPH, LMNTD1, LMO7, LOC102724594, LPCAT3, LRIF1, LRPPRC, LRRC34, LRRC37B, LRRC46, LRRN1, LSM14A, LSM4, LSM6, LTA4H, LTB4R, LTK, LTO1, LY96, LYRM1, LYZ, LZTR1, MAB21L4, MAFG, MAGT1, MAN1C1, MANBAL, MAP1LC3A, MAP2K3, MAP3K19, MAPK6, MARCHF10, MARCO, MARK3, MASP1, MATN2, MBD1, MBD5, MBIP, MBLAC2, MBNL1, MCRIP2, MCUR1, MDGA1, MDH1B, MED14, MED17, MED23, MEIS2, MERTK, METAP1, METTL2A, METTL3, METTL8, MEX3C, MFAP2, MFSD11, MGAT3, MIA2, MIB1, MICAL2, MICALL2, MIF, MIGA1, MIOS, MIS12, MISP, MITF, MKKS, MLLT11, MLPH, MLXIP, MMAB, MMP9, MNS1, MOAP1, MOB4, MON2, MOSPD1, MPDU1, MPND, MPPED2, MPST, MPZL2, MPZL3, MR1, MROH9, MRPL18, MRPL27, MRPL3, MRPL34, MRPL43, MRPL48, MRPL49, MRS2, MS4A7, MS4A8, MSANTD4, MSR1, MSRB2, MTF2, MTFMT, MTFP1, MTHFD1, MTHFSD, MTIF3, MTMR10, MVB12A, MX1, MYBBP1A, MYEF2, MYG1, MYH11, MYLK, MYO1B, MYO1F, MYO1G, MYO9B, MYRIP, NAA38, NAA40, NAA60, NACA, NADSYN1, NAP1L4, NAPA, NAPB, NARF, NAT1, NAV2, NCAM1, NCAM2, NCBP2, NCKIPSD, NCOR2, NDEL1, NDST1, NDST2, NDUFB2, NDUFV2, NDUFV3, NEDD4L, NEK10, NEK5, NEMF, NFIA, NFIX, NFKB2, NGFR, NGRN, NHERF1, NHP2, NHSL1, NICN1, NIPA1, NIPA2, NIPAL3, NKD1, NKG7, NKRF, NLGN2, NLRP1, NLRX1, NMB, NME4, NMRK1, NMT2, NOC2L, NOMO2, NOTCH1, NPC1, NPRL2, NR3C1, NR4A3, NRP2, NSMAF, NSUN6, NSUN7, NTM, NTRK3, NUDT21, NUDT4, NUDT7, NUP153, NUP188, NUP210, NUP88, NUP93, NVL, OAS2, OAZ1, OCLN, OFD1, OGDH, OGFR, OGT, OR52N5, OR6K3, OR6N1, ORAI2, ORC4, OS9, OSBPL10, OSBPL1A, OSCAR, OVCH2, P2RX1, P4HB, PACS2, PAIP1, PAIP2, PAQR5, PARP14, PARP15, PBRM1, PBX3, PCCA, PCCB, PCDH10, PCDH11X, PCDHGC3, PCGF3, PCIF1, PCNT, PCOLCE2, PCP4L1, PDCD2, PDCD4, PDCD5, PDE7B, PDE9A, PDK1, PDLIM7, PDXK, PDZRN3, PEAK3, PENK, PFKFB3, PGD, PGK1, PGPEP1, PGRMC2, PHACTR2, PHC1, PHF10, PHF6, PIAS3, PIBF1, PICALM, PIEZO1, PIGC, PIGN, PIGO, PIGP, PIGW, PIH1D2, PIK3C2B, PIK3R3, PIKFYVE, PIP4K2C, PIP5K1C, PKD1L1, PKDCC, PLA2G2D, PLAC8, PLCD1, PLCE1, PLEKHG2, PLEKHH2, PLOD1, PLPPR1, PLS1, PLTP, PLXDC1, PLXNC1, PMPCB, POF1B, POGLUT2, POGLUT3, POLB, POLD2, POLR1C, POLR1D, POLR2B, POLR2K, POLR3A, POMK, POU2AF1, PPARG, PPID, PPIF, PPIL2, PPOX, PPP1R10, PPP1R14B, PPP1R18, PPP1R3E, PPP1R9A, PPP2R2A, PPP3R1, PPP4C, PPP4R4, PPRC1, PPT2, PRDM1, PRDM16, PRDM2, PREP, PREX2, PRICKLE3, PRKAA1, PRKAR1A, PRKRA, PRKRIP1, PRLR, PRMT5, PROM1, PROSER3, PRPF40B, PRR15, PRR29, PRRG1, PRRG2, PRRG3, PRRT3, PRSS12, PRUNE1, PRXL2A, PSIP1, PSMD1, PSMD11, PSMD7, PSMD9, PSPC1, PSRC1, PTCHD4, PTEN, PTGER3, PTGFRN, PTGS2, PTPN2, PTPN21, PTPRK, PTPRM, QDPR, QTMAN, RAB11FIP4, RAB29, RAB36, RAB3GAP1, RAB40AL, RAB40C, RABEP1, RABGEF1, RABGGTA, RABGGTB, RABL2A, RABL2B, RABL3, RAC2, RACK1, RALGDS, RALGPS2, RALY, RANBP10, RAP1B, RAP1GDS1, RAP2A, RARG, RASAL2, RASGRP1, RASSF1, RASSF4, RASSF6, RBCK1, RBM27, RBM39, RBM43, RBMS1, RBP2, RC3H2, RCE1, RCN2, RCOR3, RDH11, RDH13, RDH14, REC8, RECQL5, REEP1, RELA, RERE, RESF1, REV1, RFWD3, RGL3, RGN, RGPD2, RHBDD1, RHOBTB2, RHOH, RHOT1, RHPN1, RIOK3, RIPOR2, RITA1, RMC1, RMDN2, RMND1, RMP64, RNASEK, RNF170, RNF19B, RNF213, RNF217, RNF32, ROBO3, ROR1, RP1, RPAP2, RPGR, RPL27A, RPL34, RPL35A, RPL8, RPP14, RPS10, RPS27A, RPS27L, RPS28, RPS4Y1, RSF1, RSPH4A, RSPO3, RSPRY1, RSRC2, RTCB, RTL5, RTTN, RUNX1T1, RUSC1, RUVBL1, RXRA, S100A4, SCAF11, SCAI, SCMH1, SCN1A, SCNN1A, SCP2, SCPEP1, SDAD1, SDHC, SEC16A, SEC24A, SEC63, SELENBP1, SELENOO, SELENOW, SELL, SEMA4F, SENP1, SEPTIN1, SEPTIN5, SERBP1, SERINC2, SERPINF1, SERPINH1, SERTAD1, SETD4, SFT2D1, SGF29, SGIP1, SGK1, SGSH, SH2D3A, SH3TC1, SHKBP1, SHLD2, SIAE, SIDT2, SIRPG, SIVA1, SIX5, SLC11A1, SLC11A2, SLC12A4, SLC16A7, SLC22A31, SLC24A1, SLC25A22, SLC25A23, SLC25A26, SLC25A29, SLC27A1, SLC27A3, SLC2A3, SLC35E2B, SLC38A12, SLC38A2, SLC38A9, SLC39A13, SLC39A8, SLC43A3, SLC4A7, SLC50A1, SLC68A1, SLC6A6, SLC75A1, SLC9A9, SMAD2, SMARCB1, SMCHD1, SMG1, SMG6, SMG9, SMIM14, SMN1, SMOC2, SMPD1, SMPDL3B, SMTN, SMURF1, SNCAIP, SND1, SNRPG, SNTN, SNX16, SNX21, SNX22, SNX3, SNX30, SNX5, SOCS4, SOCS7, SOSTDC1, SOX13, SOX5, SOX6, SP1, SPAG17, SPATA13, SPATA20, SPATS2, SPATS2L, SPEF2, SPESP1, SPG21, SPHK2, SPI1, SPIDR, SPIN1, SPIN3, SPMIP6, SPNS1, SPNS2, SPOCK2, SPON2, SPRY2, SREK1, SRPK1, SRPRA, SSR4, SSRP1, ST7L, STAG2, STAMBPL1, STARD13, STARD3NL, STAT5A, STAT6, STAU1, STK11, STK25, STK36, STK38, STOML3, STPG1, STRIP1, STXBP2, SULF1, SULT1C4, SUMF1, SUMF2, SUN1, SUPT16H, SUPT20H, SWAP70, SWT1, SYNE1, SYNGR2, SYNPO, TAB3, TAF11, TAF1C, TAF1D, TAF6, TANGO2, TAPT1, TAS2R30, TAX1BP1, TBC1D10B, TBC1D13, TBC1D22A, TBC1D2B, TBC1D5, TBC1D7, TBCK, TBP, TBX4, TCF7, TCP1, TECPR2, TENT4A, TENT4B, TEP1, TESPA1, TEX264, TFDP1, TFEC, TFPI, TGFB1I1, TGFB2, TGS1, THAP5, THEM4, THNSL2, TIMM8B, TK1, TKFC, TLCD5, TLE2, TLE5, TLN2, TM9SF2, TM9SF4, TMC6, TMED5, TMED7-TICAM2, TMEM123, TMEM131, TMEM131L, TMEM150A, TMEM167B, TMEM176A, TMEM176B, TMEM178A, TMEM181, TMEM182, TMEM212, TMEM216, TMEM219, TMEM220, TMEM243, TMEM254, TMEM39A, TMEM50B, TMEM63A, TMEM68, TMEM70, TMEM74B, TMEM94, TMSB15B, TMSB4Y, TMX3, TNFRSF10B, TNFRSF1B, TNFSF13B, TNIP3, TNNT2, TNRC18, TNS3, TOB1, TOR1AIP1, TP53I13, TP53RK, TPK1, TPM4, TPPP, TRAP1, TRAPPC13, TRAPPC2L, TRAPPC6A, TREML2, TRIM28, TRIM34, TRIM59, TRIM8, TRIOBP, TRIP10, TRIQK, TRMO, TRPC4AP, TRPC6, TRPV4, TSC1, TSG101, TSLIG1, TSLIG2, TSLIG3A, TSLIG3C, TSPAN14, TSPAN15, TSPAN19, TSPAN6, TSTD1, TTC17, TTC21A, TTC34, TTC5, TUBA4A, TUBA4B, TUBB3, TUBD1, TUT4, TWF2, TXNDC17, TYROBP, U2AF2, U2SURP, UACA, UBA7, UBAP2, UBE2W, UBE2Z, UBP1, UBTD2, UBXN6, UCHL5, UCK2, UFM1, UGCG, UNC93B1, UPF3A, UROD, USE1, USF3, USP1, USP46, USP9Y, UTY, VAC14, VAMP2, VARS1, VARS2, VCAN, VCP, VPS25, VPS28, VPS35L, VSIG10, VTI1B, WASHC4, WDR17, WDR35, WDR5, WDR54, WDR6, WDR90, WDTC1, WFDC6, WHRN, WIPF1, WIPI2, WWC2, WWP1, XAF1, XBP1, XKR8, XRCC1, YIF1B, YIPF1, YIPF3, YIPF6, YTHDC2, YTHDF1, YWHAZ, YY1AP1, ZBED11, ZBTB20, ZBTB38, ZC3H11A, ZC3H11B, ZC3H12B, ZC3H15, ZC3HAV1, ZCCHC2, ZDHHC20, ZFAND4, ZFAT, ZFPL1, ZFR, ZFY, ZFYVE27, ZFYVE9, ZHX1, ZKSCAN1, ZKSCAN5, ZKSCAN8, ZMAT2, ZMYM1, ZMYND8, ZNF121, ZNF160, ZNF180, ZNF195, ZNF200, ZNF225, ZNF227, ZNF26, ZNF274, ZNF275, ZNF277, ZNF280D, ZNF35, ZNF350, ZNF385D, ZNF410, ZNF44, ZNF443, ZNF451, ZNF470, ZNF483, ZNF528, ZNF529, ZNF551, ZNF561, ZNF562, ZNF574, ZNF576, ZNF577, ZNF585A, ZNF587, ZNF639, ZNF692, ZNF700, ZNF727, ZNF76, ZNF780B, ZNF85, ZNF90, ZNG1E, ZRANB2, ZSCAN23, ZW10
